Paper: PMC5000676
Source: Rummagene, which extracts columns of genes from supplementary tables. Genes are given as human symbols even where the study used another organism, and not in the table's order.

Column: ijms-17-01279.nxml--Gene_Associated
Caption: for MDD early detection and diagnosis. A list of these biomarkers is displayed in **Table 1**  DNA methylation studies in patients with depressive disordersWDR26PRIMA1CAPRIN1BDNFMORC1ZBTB20
Genes (6): BDNF, CAPRIN1, MORC1, PRIMA1, WDR26, ZBTB20
